Gene lists read by software from the paper's tables and supplementary files (Rummagene). Names were converted to human gene symbols, whatever the organism studied; row order is not kept.

Genes (1407): A2M AAK1 AAMDC AAMP AATF ABCA1 ABCF1 ABCG1 ABHD12 ABHD14B ABHD2 ABI1 ABI3 ABL2 ABRACL ABTB1 ACAA1 ACAA2 ACADM ACADVL ACAP2 ACER3 ACIN1 ACO2 ACOT13 ACP1 ACP2 ACP5 ACSL1 ACTB ACTG1 ACTN1 ACTN4 ACTR1A ACTR2 ACTR3 ADAM10 ADAM17 ADAP2 ADAR ADCY7 ADD1 ADD3 ADGRE2 ADGRE5 ADH5 ADI1 ADIPOR1 ADK ADM ADPGK ADRM1 ADSS2 AFF4 AFTPH AGPAT2 AGTRAP AHCYL1 AHNAK AHR AHSA1 AIF1 AIG1 AIMP1 AIP AK2 AK6 AKAP13 AKAP9 AKIRIN1 AKIRIN2 AKNA AKR1A1 AKR1B1 AKR7A2 ALCAM ALDH1A1 ALDH2 ALDH3A2 ALG13 ALG5 ALKBH7 ALOX5 ALOX5AP AMD1 AMDHD2 AMZ2 ANAPC11 ANAPC13 ANAPC15 ANAPC16 ANAPC5 ANKH ANKLE2 ANKRD10 ANKRD11 ANKRD12 ANKRD13D ANKRD28 ANKRD44 ANP32A ANP32B ANPEP ANXA1 ANXA11 ANXA2 ANXA4 ANXA5 ANXA7 AOAH AP1B1 AP1S2 AP2A1 AP2A2 AP2B1 AP2M1 AP2S1 AP3B1 AP3D1 AP3S1 APBB1IP APEX1 APH1A APIP APLP2 APMAP APOBEC3C APOBEC3G APOC1 APOE APOL3 APOL6 APPL1 APRT AQP9 ARAP1 ARCN1 AREG ARF1 ARF3 ARF4 ARF5 ARF6 ARFGAP3 ARGLU1 ARHGAP15 ARHGAP18 ARHGAP27 ARHGAP30 ARHGAP4 ARHGAP9 ARHGDIA ARHGEF1 ARHGEF2 ARID1A ARID4A ARID4B ARID5A ARIH1 ARIH2 ARL1 ARL2 ARL2BP ARL3 ARL4A ARL4C ARL5A ARL5B ARL6IP1 ARL6IP5 ARL8A ARL8B ARMCX3 ARMCX6 ARPC1A ARPC4 ARPC5L ARPP19 ARRB1 ARRB2 ARSA ASAH1 ASAP1 ASGR1 ASH1L ATF3 ATF4 ATF5 ATF6 ATF6B ATF7IP ATG101 ATG12 ATG16L2 ATG3 ATG7 ATM ATOX1 ATP13A3 ATP1A1 ATP1B1 ATP1B3 ATP2A2 ATP2B1 ATP2C1 ATP5F1A ATP5F1B ATP5F1C ATP5IF1 ATP5MC1 ATP5MC3 ATP5ME ATP5MF ATP5PB ATP5PD ATP6AP1 ATP6AP2 ATP6V0A1 ATP6V0B ATP6V0D1 ATP6V1A ATP6V1B2 ATP6V1C1 ATP6V1D ATP6V1E1 ATP6V1F ATP6V1H ATPAF2 ATRAID ATRX ATXN10 ATXN7 AUP1 AURKAIP1 AXL AZI2 AZIN1 B3GNT2 B4GALT1 B4GALT5 BABAM1 BACH1 BAD BAG1 BAG6 BANF1 BASP1 BAX BAZ1A BAZ1B BAZ2A BAZ2B BBX BCAP31 BCAS2 BCCIP BCKDK BCL2A1 BCL2L1 BCL3 BCL7B BCL7C BCLAF1 BDP1 BECN1 BEX4 BFAR BHLHE40 BHLHE41 BID BIN2 BIRC2 BIRC3 BIRC6 BLCAP BLOC1S1 BLOC1S2 BLOC1S6 BLVRA BLVRB BMP2K BNIP2 BNIP3L BOD1L1 BOLA3 BORCS7 BPNT2 BRD2 BRMS1 BTF3L4 BTG3 BUB3 C1GALT1C1 C1orf50 CALHM2 CALHM6 CALM1 CALR CALU CAMTA1 CAP1 CAPZA2 CARD19 CARD9 CAST CBX1 CCDC22 CCDC43 CCDC50 CCDC57 CCL18 CCL3 CCL3L3 CCL4 CCL5 CCNG1 CCSER2 CCT2 CCT3 CCT4 CCT6A CD151 CD163 CD300A CD300LF CD302 CD33 CD36 CD40 CD44 CD46 CD48 CD52 CD53 CD55 CD63 CD81 CD82 CD83 CD93 CD99 CDC27 CDC42SE2 CDK11A CDK2AP2 CEBPA CEBPB CEBPD CEBPZ CEP20 CEP57 CFLAR CHCHD1 CHCHD3 CHCHD5 CHD1 CHD2 CHD4 CHMP1A CHMP1B CHMP2A CHMP2B CHMP3 CHMP4B CHTOP CIAPIN1 CINP CIRBP CISD1 CLEC10A CLIC2 CLN3 CLN5 CLN8 CLTA CMC2 CNBP CNOT2 CNOT9 CNPPD1 CNTRL COA1 COA3 COA4 COA8 COMMD1 COMMD10 COMMD2 COMMD3 COMMD4 COMMD5 COMMD7 COMMD9 COMT COPA COPB1 COPG1 COPS3 COPS4 CORO1A COX17 COX19 COX5A COX7B CPNE1 CREB3 CREB5 CREBBP CREBRF CSF1R CSF2RB CSF3R CSNK1A1 CTDNEP1 CTNNBIP1 CTSA CTSB CTSH CTSL CUTA CXCL16 CXXC5 CYB5R1 CYB5R4 CYBA CYBB CYC1 CYRIA CYSTM1 CYTH2 DAP DAXX DCP1A DCTN1 DCUN1D5 DDA1 DDX19B DDX21 DDX42 DDX6 DEGS1 DENND2D DERA DHRS4 DHRSX DHX9 DNAJA4 DNAJB1 DNAJB12 DNAJC19 DNM1L DOCK10 DOCK2 DOK1 DPM1 DR1 DRAM1 DTX2 DYM DYNC1H1 DYNC1I2 DYNLL1 DYNLRB1 EDEM2 EEA1 EGR1 EIF1 EIF1AD EIF1AX EIF1AY EIF1B EIF2A EIF2AK2 EIF2D EIF2S1 EIF2S3 EIF3D EIF3E EIF3F EIF3G EIF3H EIF3J EIF3L EIF3M EIF4A1 EIF4A2 EIF4A3 EIF4E EIF4E2 EIF4G2 EIF4H ELF1 ELK4 ELL2 ELP6 EMC10 EMC2 EMC3 EMC4 EMC6 EMP1 EPB41L3 EPC1 ERG28 ERGIC1 ERGIC2 ERI3 ETF1 ETFB EVI5 F11R FABP3 FAM174C FBXL3 FBXO7 FBXW2 FCGR1A FCGR2A FCGR3A FCGRT FDFT1 FGD2 FGD4 FIP1L1 FKBP3 FNBP1 FNBP4 FNIP1 FOSB FPR1 FUBP1 FUOM G0S2 G6PC3 GABARAP GADD45A GADD45B GALC GALK1 GALM GBA1 GBGT1 GBP1 GBP2 GBP3 GET3 GIGYF2 GIMAP1 GLMP GLRX GLRX3 GLUD1 GLYR1 GNA15 GNB1 GOLIM4 GON7 GPATCH4 GPATCH8 GPR108 GPX1 GRK2 GRK3 GRN GSK3B GSTO1 GTF2E2 H2AZ2 HADH HADHA HCFC1 HDDC2 HDHD2 HEBP1 HERPUD1 HES1 HEXA HEXB HLA-A HLA-B HLA-C HLA-DMA HLA-DOA HLA-DPA1 HLA-DQA1 HLA-DRB1 HLA-DRB5 HMGCS1 HMGN1 HNMT HNRNPA1 HNRNPA2B1 HNRNPA3 HNRNPD HNRNPDL HNRNPF HNRNPH1 HNRNPH2 HNRNPL HNRNPLL HNRNPM HNRNPU HP1BP3 HPS5 HSD17B10 HSD17B12 HSP90AA1 HSPA4 HSPA5 HSPA6 HSPA8 HSPA9 HSPBAP1 HSPBP1 HYCC1 ICAM1 ID2 IDH1 IDH2 IDH3A IDH3B IDS IER2 IER3 IFFO1 IFI27 IFI27L2 IFI30 IFI35 IFI44 IFI44L IFI6 IL3RA IL6 ILF2 ILF3 IMMT IMPACT IQGAP2 IREB2 IRF2 IRF2BP2 IRF5 ISCA1 ISCA2 ISCU ITGAE ITGAL ITGAM ITGAV ITGAX ITGB1BP1 ITM2B ITPRID2 ITPRIP ITPRIPL2 JAGN1 JTB JUN KGD4 KLF2 KLF4 KMT2A KMT2C KPNA1 KPNA2 KPNA6 KPNB1 KRR1 KTN1 KXD1 LAMTOR2 LAMTOR3 LAPTM4A LARP4B LASP1 LCOR LGALS2 LGALS8 LILRA5 LILRB1 LILRB2 LIMK1 LLPH LMAN1 LMO2 LPAR6 LPCAT3 LPGAT1 LPL LRP1 LSM14A LSM2 LSM3 LSM4 LSM5 LSM6 LST1 LTBP3 LUC7L LUC7L2 LYPLA1 LYRM2 LYST MACROH2A1 MAEA MAFB MAGOH MAN2B2 MAP1S MAP2K1 MAP3K1 MAP3K11 MAP3K7 MAP3K8 MAPK14 MAPK3 MAPKAP1 MCMBP MCTP1 MCTS1 MCUB MDH1 MDK ME2 MEAF6 MED30 MED6 MEF2A MEPCE METAP2 METTL5 MFNG MGLL MGP MGRN1 MGST1 MIDEAS MIF MIS18BP1 MKNK1 MLEC MLST8 MMAB MOB1B MORC3 MPC1 MPDU1 MRPL1 MRPL10 MRPL11 MRPL12 MRPL13 MRPL14 MRPL15 MRPL16 MRPL19 MRPL2 MRPL20 MRPL21 MRPL24 MRPL27 MRPL3 MRPL32 MRPL34 MRPL35 MRPL4 MRPL41 MRPL45 MRPL50 MRPL52 MRPL54 MRPL57 MRPL58 MRPL9 MRPS10 MRPS11 MRPS12 MRPS14 MRPS18A MRPS18C MRPS21 MRPS23 MRPS30 MRPS33 MRPS34 MRPS35 MRPS5 MS4A6A MSL1 MSR1 MSRA MT-ATP6 MT-CO1 MT-CO2 MT-CO3 MT-CYB MT-ND1 MT-ND2 MT-ND3 MT-ND4 MT-ND4L MT1E MTERF4 MTHFD1 MTHFD2 MVD MVP MX1 MXD1 MYC MYO1E MZT1 N4BP1 NAA15 NAA50 NAB1 NABP1 NADSYN1 NAF1 NARF NARS1 NAXE NBPF14 NCBP2 NCEH1 NCF1 NCOA1 NCOA2 NCOA7 NDUFA1 NDUFA10 NDUFA11 NDUFA12 NDUFA13 NDUFA2 NDUFA6 NDUFA7 NDUFA8 NDUFAF1 NDUFB1 NDUFB10 NDUFB3 NDUFB4 NDUFB5 NDUFB6 NDUFB8 NDUFB9 NDUFS1 NDUFS2 NDUFS3 NDUFS4 NDUFS6 NDUFS7 NDUFS8 NDUFV2 NF1 NFIL3 NFKB1 NFKBIA NFKBIB NFKBID NFKBIE NHLRC3 NOP16 NOP53 NPC1 NPL NR3C1 NR4A1 NRAS NSFL1C NSL1 NSMCE2 NSMCE4A NUBP2 NUCB1 NUCB2 NUDC NUDCD2 NUDT14 NUDT2 NUDT21 NUDT3 NUP54 NUP98 NUS1 OARD1 OAS1 OAS3 OAT ODF2L OGFR ORMDL2 OSBPL8 OSCAR OSER1 OSTC OTUB1 P4HB PA2G4 PACC1 PAF1 PAFAH1B1 PAFAH1B3 PAICS PAIP2 PAK1 PARP10 PCBD1 PCK2 PCM1 PDCD2 PDCD4 PDCD5 PDCL PDHA1 PDIA4 PDK4 PEBP1 PFDN1 PFDN2 PFDN4 PFKFB3 PGK1 PHACTR4 PHAX PHF1 PHKG2 PI4KB PIGX PILRA PIM1 PIM3 PKM PLAA PLAUR PLBD1 PLEK PLEKHJ1 PLGRKT PLOD3 PLXNB2 PMP22 PMVK PNISR PNO1 PNPLA6 POGK POLR1D POLR2C POLR2E POLR2F POLR2G POLR2H POLR2J POLR2J3 POP4 PPCDC PPID PPIE PPM1K PPP1CA PPP1CB PPP1CC PPP1R10 PPP2CA PPP2R1A PPP2R5A PPP4R2 PRADC1 PRCC PRDX1 PRDX2 PRDX3 PRDX4 PRDX6 PRKACB PRKAR1A PRKRIP1 PRPF19 PRPF31 PRPF40A PRRC2A PRXL2C PSEN1 PSMA1 PSMA2 PSMA3 PSMA5 PSMA7 PSMB10 PSMB2 PSMB3 PSMB4 PSMB5 PSMB6 PSMB7 PSMB8 PSMB9 PSMC1 PSMC3 PSMC4 PSMC5 PSMD1 PSMD10 PSMD11 PSMD12 PSMD13 PSMD14 PSMD2 PSMD6 PSMD8 PSMD9 PSME2 PSME3 PSMF1 PSMG1 PTAFR PTBP1 PTDSS1 PTGES2 PTPN1 PTPRA PTRH1 PTS PTTG1IP R3HDM4 RAB10 RAB11B RAB18 RAB1A RAB1B RAB4A RAB5A RAB5B RAB7A RAB8A RAB9A RABL6 RALA RANGRF RAP1GDS1 RAP2C RASSF3 RBBP4 RBM23 RBM4 RBM6 RBM7 RBP4 RCBTB2 RCHY1 REEP3 REL REST REXO2 RGCC RGS10 RHNO1 RIC8A RILP RIN2 RIOK3 RNASEH2B RNF113A RNF126 RNF130 RNF141 RNF146 RNF187 RNF5 RNH1 RNPEP ROCK1 ROGDI RPA1 RPA3 RPIA RPL17 RPL21 RPL22L1 RPL26L1 RPL34 RPL35A RPL7 RPL7L1 RPS18 RPS19 RPS19BP1 RPS27 RPS27L RPS3A RPS6KA1 RPS8 RRAGA RRAS RSF1 RSPRY1 RSRC1 RSRC2 RTCA RTN1 S100A10 S100A4 SAE1 SAMD8 SAMD9 SAMHD1 SAR1A SASH3 SBDS SCAMP1 SCAMP2 SCAMP4 SCOC SDCCAG8 SDE2 SDF2 SDHAF3 SDHB SDSL SEC11C SEC31A SEC61A1 SEC61B SEC62 SELENOK SELENOW SERINC1 SERPINB6 SERPINF1 SERTAD1 SESN3 SETD3 SF3A2 SF3A3 SF3B3 SF3B4 SH3BGRL3 SH3BP2 SH3GLB1 SIDT2 SIGIRR SIK3 SIRT7 SKI SKP1 SLAMF8 SLC25A1 SLC25A37 SLC30A9 SLC35A4 SLC38A10 SLC39A9 SLC43A2 SLC75A1 SLPI SMARCA2 SMARCD2 SMIM12 SNF8 SNRNP200 SNRNP40 SNRPA SNRPA1 SNRPB SNRPB2 SNRPC SNRPD1 SNRPD2 SNRPD3 SNRPE SNRPF SNUPN SNW1 SNX18 SNX24 SNX27 SNX4 SNX8 SOCS1 SP1 SPAG7 SPART SPCS1 SPG21 SPOP SPPL3 SPTLC2 SPTSSA SQOR SREBF1 SRI SRM SRP54 SRP68 SRP9 SRRT SRSF1 SRSF11 SRSF2 SRSF3 SRSF4 SRSF5 SRSF6 SRSF7 SS18 SS18L2 SSBP3 SSR1 SSR2 SSR3 ST3GAL5 STAC STAC3 STAT1 STAT5A STAT6 STK16 STK17B STK38L STK40 STOM STT3B STUB1 STX10 STX11 STX3 STX5 STX6 STX8 STYX SUCLA2 SUMF1 SUMF2 SUMO1 SUPT20H SUPT4H1 SUPT7L SURF1 SYPL1 TADA3 TAF10 TAF9 TAGAP TANGO2 TAOK1 TAOK3 TAP1 TATDN3 TBC1D9B TCEAL1 TCEAL3 TCF25 TCF7L2 TCN2 TERF1 TFPT TGFBI TIA1 TIMM10 TIMM10B TIMM13 TIMM50 TIMM8B TIMM9 TIMMDC1 TK2 TLE5 TLN1 TLR1 TLR2 TM2D1 TM7SF3 TMA16 TMBIM1 TMED1 TMED10 TMED2 TMED3 TMED5 TMEM106B TMEM123 TMEM126A TMEM14A TMEM165 TMEM33 TMEM50A TMEM59 TMEM9B TMOD3 TMUB1 TMX4 TNF TNFAIP3 TNFAIP8 TNFSF10 TNFSF12 TOB2 TOLLIP TOMM20 TOMM22 TOR1A TPD52L2 TPI1 TPM1 TPMT TRA2A TRAFD1 TRAK1 TRAPPC2L TRAPPC4 TRIM26 TRMT10C TSC22D1 TSC22D2 TSEN15 TSR3 TTC14 TTYH3 TUBA1A TUFM TXN TXN2 TXNDC15 TXNDC9 TXNIP TXNL4A UAP1 UBA1 UBA3 UBALD1 UBASH3B UBC UBE2B UBE2D1 UBE2E1 UBE2E2 UBE2F UBE2G2 UBE2H UBE2I UBE2J1 UBE2J2 UBE2K UBE2L6 UBE2Q1 UBE2V2 UBE2W UBXN2B UFL1 UFSP2 UGGT1 UQCC2 UQCC3 UQCRC1 UQCRC2 URM1 UROS USE1 USP10 USP14 USP32 USP7 VAMP3 VAMP5 VBP1 VCF1 VDAC1 VDAC3 VIM VMA21 VPS26A VPS26B VPS4B WAC WAS WASHC3 WASHC4 WBP11 WDR82 XRCC6 YEATS4 YIPF1 YIPF2 YKT6 YPEL3 YPEL5 YTHDF1 YTHDF3 YWHAE YWHAG YWHAH YWHAQ ZBED11 ZC3H13 ZDHHC24 ZFAND2A ZFAND3 ZFAND5 ZFC3H1 ZFP36 ZFTRAF1 ZMPSTE24 ZNHIT1 ZNHIT3
Column: mmc2.csv--Unnamed_0

Genes (37): AIMP2 ALDH2 APOE ARL6IP1 ASAH1 BNIP3 CCL3L3 CD44 CLEC2B COL27A1 DTX2 ENO1 FCGRT GPNMB H2AZ1 H4C3 HMGA1 HSPA14 LSM2 MRPL44 MT-CO1 MT-CO3 MT-ND1 NAA38 NDUFV2 NUCKS1 NUPR1 PEBP4 PGK1 PRDX2 PSMB6 RBM8A SEC62 SFTPB SLC16A3 TGFBI TXN
Column: mmc3.xlsx-Epithelial_noise_trend_genes-Unnamed_1

Genes (15): CAP1 CIRBP COX7B CTSB CXCL16 MT-CO1 RPL21 RPL35A RPL7 RPS18 RPS27 SEC61B SH3BGRL3 SPG21 TPI1
Column: mmc4.xlsx-Myeloid_genes-Unnamed_2

Genes (163): ABCA7 ABHD3 ACTN4 ADGRE5 AFMID AGR3 AHCYL2 AHI1 AK6 AKT1 AKT2 ANK3 ANXA1 APOL6 ARID5B ARRB2 ASL B4GALT1 BRAF BRD8 C1orf198 C1orf21 CAPN8 CAPRIN1 CBR1 CCDC80 CCNL1 CCNO CD52 CDC42EP1 CDC42EP4 CDC73 CDIPT CDK5RAP2 CDKN2AIP CDS2 CENPC CEP20 CEP63 CHPF CKAP4 COL27A1 CORO1A COTL1 CSNK1G3 CTSL CXCL16 CYB561A3 CYB5A DDI2 DIAPH2 DNAJA3 DPY19L1 DUSP4 DUSP5 DYNC1H1 ECH1 EEA1 EIF4E ELF1 EP400 EPB41L5 ERN1 ETV1 FMR1 FOXP1 FTH1 GANC GMDS GNL3 GSN HERPUD1 HPRT1 HSPA4 HSPA8 ICA1 IDS IFI27L2 ISCA2 JDP2 KLHDC2 LAMC2 LAP3 LETM1 LPIN1 LYSMD3 LYST MACROD2 MACROH2A1 MARCHF7 MAST4 MECOM MED6 MEIS2 METTL16 MITF MRPL58 MSN MT-ATP8 MYL6B NAPG NFIA NFIX NFKB1 NFKBIA NMT1 NUDT8 NUMB PCMTD1 PHF6 PID1 PLS3 POLR2A PTRHD1 PXMP4 RAB11B RANBP9 RBPMS RGCC RHOBTB2 RHOD RHOT2 RIF1 RNPS1 RRAS RRM1 RTL8A RTL8C RUFY3 S100A13 SLC25A37 SLC27A3 SLC68A1 SLMAP SMIM1 SOCS3 SPATS2L SPRYD7 SPTLC2 STOM TENT5A TFCP2L1 TFG TGFBI TJP2 TM2D2 TM9SF4 TMED9 TMEM123 TMEM191B TMEM243 TOP1 TRIM4 UBE2A UBE2R2 UBLCP1 UGDH USP14 VCL VDAC3 VEPH1 ZBED5 ZNF638
Column: mmc5.xlsx-Epithelial_cells-Gene

Genes (21): ACTN4 AGR3 ASL B4GALT1 CCNO DYNC1H1 EPB41L5 GSN LETM1 MEIS2 NFKBIA NUMB PHF6 RGCC RHOD STOM TENT5A TM9SF4 TMEM123 UBE2A USP14
Column: mmc6.xlsx-Epi-Unnamed_5

Genes (16): AKT2 ARRB2 B4GALT1 CD52 CORO1A EIF4E FOXP1 GMDS HPRT1 MACROD2 POLR2A PXMP4 RRAS TENT5A TGFBI TJP2
Column: mmc6.xlsx-Epi-Unnamed_6

Genes (13): AHI1 JDP2 MACROD2 MARCHF7 METTL16 PLS3 RAB11B RANBP9 SLC25A37 SLC27A3 SOCS3 TMEM191B VCL
Column: mmc6.xlsx-Epi-Unnamed_7

Genes (10): ABHD3 ANXA1 CAPRIN1 ETV1 FTH1 GMDS LAMC2 RHOD SPRYD7 UBLCP1
Column: mmc6.xlsx-Epi-Unnamed_8

Genes (9): ARID5B C1orf198 CCDC80 CDC73 CSNK1G3 CYB5A ETV1 MSN TFCP2L1
Column: mmc6.xlsx-Epi-Unnamed_9

Genes (9): CDK5RAP2 ECH1 ELF1 KLHDC2 LPIN1 PTPN13 RHOBTB2 SLC68A1 UGDH
Column: mmc6.xlsx-Epi-Unnamed_10

Genes (8): ABCA7 AK6 COTL1 CYB561A3 LAMC2 NFIA TMED9 TMEM243
Column: mmc6.xlsx-Epi-Unnamed_11

Genes (7): CBR1 DUSP5 LYSMD3 RBPMS RTL8C S100A13 SMIM1
Column: mmc6.xlsx-Epi-Unnamed_12

Genes (5): CAPN8 DPY19L1 ERN1 MECOM UGDH
Column: mmc6.xlsx-Epi-Unnamed_13

Paper: PMC10832509
